Paper: PMC12408279
Gene lists read by software from the paper's tables and supplementary files (Rummagene). Names were converted to human gene symbols, whatever the organism studied; row order is not kept.

Column: fimmu-16-1579045.nxml-Table_3-Gene
Genes (11): BST1 CFHR2 ACTN1 ELANE CFHR5 PGAM1 FCGR3A S100A6 A1BG PRDX6 MST1

Column: Table1.pdf-0-Protein
Genes (12): PGAM1 ACTN1 PCSK9 CFHR2 BST1 FCGR3A MST1 ELANE PRDX6 S100A6 APEH CFHR5
